Paper: PMC12216052
Gene lists read by software from the paper's tables and supplementary files (Rummagene). Names were converted to human gene symbols, whatever the organism studied; row order is not kept.

Column: 41467_2025_60634_MOESM6_ESM.xlsx-Fig_2-Unnamed_4
Genes (41): TMEM94, SCAMP1, MBLAC2, MAP2K7, DENND6A, TMEM214, MYORG, CABLES2, FNDC3A, SLC19A2, CSPG5, SCAMP2, EGFL7, CABLES1, ATP13A1, ANKRD13C, LAPTM4A, LAPTM4B, NFRKB, BRI3BP, ACVR2B, TCAF2, WDR44, PDS5A, C2CD5, ANO6, DIP2A, FIBP, MIS18BP1, UBE3B, DNAH14, ATP12A, UFSP2, CEP78, DCAKD, EVA1B, OSTC, ATP2B4, SMG8, PRAF2, TUBB8
